Source: Rummagene, which extracts columns of genes from supplementary tables. Genes are given as human symbols even where the study used another organism, and not in the table's order.

Genes (15): STAT3 CTNNB1 EGFR GSK3B EP300 CREBBP TP53 PTGS2 CDH1 CAV1 CDH2 SRC HSP90AA1 MDM2 ERBB2
Column: 13048_2023_Article_1339.nxml-Table_1-Gene_symbol

Genes (14): GSK3B CAV1 CTNNB1 MDM2 ERBB2 TP53 HSP90AA1 CREBBP CDH1 PTGS2 EP300 STAT3 EGFR SRC
Column: 13048_2023_1339_MOESM1_ESM.pdf-1-Receptor; 13048_2023_1339_MOESM1_ESM.pdf-2-CTNNB1

Genes (11): MDM2 CAV1 EP300 STAT3 ERBB2 CDH1 HSP90AA1 GSK3B SRC PTGS2 CREBBP
Column: 13048_2023_1339_MOESM1_ESM.pdf-3-EGFR

Paper: PMC10811918
